Paper: PMC8306573
Gene lists read by software from the paper's tables and supplementary files (Rummagene). Names were converted to human gene symbols, whatever the organism studied; row order is not kept.

Column: ijms-22-07309.nxml--Genes
Caption: the target genes. The gene expression assays used in this study are listed in **Table 2**  Taqman Gene Expression AssaysHousekeepingGAPDHB2MHMBSACTBUBCCytokinesIL-6IL-8IL-1bCCL5IL-1RaTNF-αTLRTLR-1TLR-2TLR-3TLR-4TLR-5TLR-6TLR-7TLR-8TLR-9TLR-10RegulatoryHGFHLA-GHMOX1IDO1IDO2IGFBP2IGFBP3LIFPTGS1PTGS2TGFB1
Genes (21): IDO1, IGFBP2, HGF, IGFBP3, ACTB, UBC, IL6R, PTGS2, GAPDH, LIF, IL6, TLR8, HMBS, B2M, IDO2, TGFB1, HLA-G, HMOX1, PTGS1, CCL5, TLR4
